Paper: PMC10988936
Gene lists read by software from the paper's tables and supplementary files (Rummagene). Names were converted to human gene symbols, whatever the organism studied; row order is not kept.

Column: 40246_2024_Article_598.nxml-Table_2-Gene
Genes (40): ADD3, AHI1, APTX, ATCAY, ATM, BRAT1, CEP120, CLN3, CLN5, CLN6, COQ8A, CWF19L1, DARS2, ELP2, ERLIN2, FAT2, FIG4, GAN, GRID2, HEXA, KIF1C, MFSD8, MME, MT-ATP6, NARS2, NPC2, PLA2G6, POLG, RNASET2, RUBCN, SACS, SAMD9, SIL1, SNX14, THG1L, TMEM237, TPP1, TTPA, VPS13D, WDR81

Column: 40246_2024_Article_598.nxml-Table_3-Gene
Genes (30): APTX, ATM, BRAT1, CEP120, CLN3, COQ8A, CWF19L1, DARS2, ELP2, ERLIN2, FAT2, FTL, GRID2, KIF1C, MFSD8, MME, NPC2, PLA2G6, POLG, RNASET2, RUBCN, SACS, SAMD9, SIL1, THG1L, TMEM237, TPP1, TTPA, VPS13D, WDR81
